Paper: PMC4460746
Source: Rummagene, which extracts columns of genes from supplementary tables. Genes are given as human symbols even where the study used another organism, and not in the table's order.

Column: 1755-8794-8-S2-S1.nxml--Target
Caption: We performed a binary classification of the 19**2**  Replicated therapeutics for CADPLGALOX5APPLATAGTR1NOS3PLAURNID1MYC
Genes (8): AGTR1 ALOX5AP MYC NID1 NOS3 PLAT PLAUR PLG
